Paper: PMC11882987 (part 1 of 2)
Source: Rummagene, which extracts columns of genes from supplementary tables. Genes are given as human symbols even where the study used another organism, and not in the table's order.

Column: 41467_2025_57419_MOESM4_ESM.xlsx-Core_gene_sets-HER2E_core_set; 41467_2025_57419_MOESM5_ESM.xlsx-HER2E_core_set_Clusters-HER2E_DEGs_core; 41467_2025_57419_MOESM5_ESM.xlsx-HER2E_vs_ERpHER2p_DE_results-Gene_Name; 41467_2025_57419_MOESM5_ESM.xlsx-HER2E_vs_ERpHER2p_DE_results-HGNC
Genes (258): SHMT2, ENO1, ACTR1A, OSGEPL1, MYO1G, TMEM67, CMTM6, SMAD4, RBBP8, SCN1B, IKZF5, NRBP1, AKT1, PPARD, RLN2, DCTN6, DCLK1, EGFL6, ASAH1, PLEKHO1, MRTFB, CD7, ZNF236, FNIP1, NUP93, TMF1, ZNF181, RAD17, ESR1, TTC8, PKIB, PIGH, MIB1, CTNNB1, SUB1, IGBP1, UNC119B, RSBN1L, ACADSB, STAM2, RCOR3, SLC39A6, ENPP4, YTHDC2, FGF10, IDH2, DYNC2LI1, RABL3, PDE6B, FBXL17, CCDC74B, GJA1, TMBIM4, AGTR1, ZNF296, NAT1, RCBTB1, ESD, WARS1, LMBRD1, MTREX, FERMT3, FGFR4, SUCLA2, NRIP1, CRBN, TSG101, HHEX, CNOT7, MTHFS, RPS6KA4, ANKRA2, VPS37B, ARRDC1, AP1AR, PDZK1, LAT, VASP, TBC1D19, KCTD3, SLC30A1, GOLM2, PLCG1, CEP120, CX3CR1, KLHL5, PRKX, CAPZB, GMPR2, SUSD3, KCNC2, ITPR2, EIF1B, ZNF512, ABCF1, G6PD, IL6ST, MFAP3, MSL3, IFT81, CBX2, SEC22C, STAG2, VCAM1, DNAJC24, DYNLT3, ANAPC13, CHFR, SESTD1, FBXO3, CPEB2, IER5L, ATP1A4, STXBP3, XBP1, SNX8, PLEKHA3, TRPV2, IL18BP, IGF2R, AGR3, GLRB, NCOR1, BTBD1, OMA1, BHLHE40, SMAD5, HECTD2, ELOVL5, PHOSPHO2, SGSM3, ABCD3, CRIM1, GLCE, VAMP4, ZNF174, PIGB, LETMD1, VAC14, TNFRSF4, KCNE4, CCNE1, MRPS14, MCEE, BCL2, GNPDA2, ZNF429, MAN2B1, NPEPPS, HIGD1A, CELSR2, TBC1D9, RGS22, CTR9, TENT2, UNC13D, FAM241A, ELP2, LANCL1, SLC2A6, SIAH2, NAGK, ASB13, BBS1, ZFAND6, ABCC10, IDH3G, CHPT1, BTF3, PCNP, MYO9B, VARS1, DHX29, DTX2, MVD, APH1B, ZBTB41, RERG, TRIM23, CDKL3, PDHB, NTRK2, GDAP1, TRAM1L1, GIN1, FAM120AOS, ZXDB, IL21R, SCAMP1, FAM174A, UPP1, DYRK2, SYBU, LCMT2, PCMTD2, NT5DC2, EML4, CTSZ, ATAD3A, RASSF4, MOAP1, SREK1IP1, TMEM167B, SRM, DNAJC12, WDR35, CD72, ZXDA, CC2D2A, ZNF552, CCDC126, PNRC2, WDR47, PHGR1, CLASP2, RRBP1, VPS4B, SERPINI1, UNC50, QDPR, ITPRID2, FHOD1, IRS1, AUH, TTYH3, OCIAD1, CCDC121, CHGB, NME7, CCM2, RASA1, IRS2, FBXL5, DYSF, PPP4R4, NFU1, PLAT, ASCL2, METTL18, KBTBD4, PREPL, LONRF2, MBOAT1, PCSK1, KCTD18, MGAT1, TMEM132A, CCNDBP1, THSD4, GASK1B, ZNF24, CGRRF1, SLC25A24, HAUS1, IFT38, MAP2K4, POT1, PIK3C2A

Column: 41467_2025_57419_MOESM4_ESM.xlsx-Core_gene_sets-LumA_core_set
Genes (1097): SORBS1, IDH3G, STAM2, MAMDC2, RUMY4, ARMC6, ACADSB, PIERCE1, BTD, MRPL17, UACA, SKA2, CENPF, SLC19A1, RUNDC1, LEFTY2, OLFM4, AXIN2, BCKDHB, CCNDBP1, ELOVL5, SPTBN2, SKIC3, GALNT5, IGF2R, ITGB7, KRT14, CRBN, ELF1, PPARD, CENPW, PMP22, KIF23, SPRY2, CCDC74B, TMEM100, CYB5D2, CHMP1A, WLS, CIDEC, TEDC2, RPL3, ALDH1A2, NRIP1, AQP9, CCNB1, BLM, SUB1, TRIP13, DCLK1, PCOLCE2, MKI67, BBS1, NUSAP1, PLK4, HHEX, SYN2, ORC6, EIF4G1, ZNF174, UBE2S, FANCE, MGAT1, BEX4, CDK2AP2, LZTFL1, PDHB, WNT5A, RFTN2, WARS1, PNMA1, NUTF2, WIF1, LTC4S, LIG1, TRIB3, FAM161B, VAC14, NME7, PSMG3, RANGAP1, SLC30A1, TCEAL2, NXPH4, MRPL2, CFAP300, LEP, EDC4, PAN3, MCM10, KDM3B, GABRP, OGN, GINS3, UBE2C, USP53, TEK, IQCH, NUP93, SUCLA2, RPS6KA4, CHPT1, EDNRB, KCTD15, PHOSPHO2, SDF2L1, PSMC3, PLIN1, SNF8, BTBD1, SAA1, E2F3, PDSS1, IL21R, DOCK9, CCDC146, RCBTB2, FBXL6, TBC1D9, OMA1, MVD, ANXA8, PPP1R14A, SLC2A4RG, PSMB10, CTNNB1, PDK4, FBXO3, MYBPC1, KIF11, HIGD1B, TJP1, KIF15, ALG11, BNIP3L, LONRF2, MELK, ZNF429, ZWINT, ACOT7, INCENP, KLHDC2, IL18BP, FZD7, PDIA4, CTSA, CEP55, ALDH9A1, FANCD2, SERPINA11, MCM2, LPCAT1, PSRC1, TAC1, INTU, SERPINA3, MATN3, PPP1R14B, PLCXD3, PDHA1, EML4, EPHX2, E2F7, IFI30, CDCA8, CALR, SPATA18, GOLPH3L, PDCD4, DNAJC12, LIME1, XBP1, EIF4B, CNN1, CYBRD1, MND1, NAA10, SCARA5, CD34, H2AX, MTHFS, IKZF3, MICA, NTRK2, GNAQ, CYP4X1, RBBP8, PLCG1, ABCC10, ETS2, UNC93B1, PCNP, PDZRN3, DNM3, TMF1, CEP120, ABCA8, NFU1, OGFRL1, SESTD1, IL17B, LPAR2, FLRT2, AGR3, KIDINS220, DNM2, MRTFB, CXCL13, MT1M, DRAM1, SNX30, KIF14, FDPS, FGFR4, CREBBP, TTC8, SCN1B, HPCAL1, NCOR1, MCM5, FNDC3A, GDAP1, BTBD7, EXOSC4, PLA2G15, TMEM98, AUH, OSR1, KIF4A, SNX8, HSD17B4, SUSD3, CDKN1C, PTPRB, RBM5, CD86, DBNL, ITGAX, FABP4, IL33, RLN2, ESD, CHAD, CD93, ABCF1, IL2RA, AKAP11, ZNF552, LRRC17, PAM, RERG, PTTG1, ZBTB20, NR2F2, RPL22, FBXO36, CDH5, CNIH2, CDC14B, PIGH, DCTN6, HBP1, SNRPB, SGSM3, LAMA2, ARHGAP11B, ADRM1, RCOR3, C1orf21, DIXDC1, SNCA, CRIM1, PKP4, CAT, MYO1G, TIMCC, TSPAN7, ZNF230, DDX27, CNTN4, ELK3, PCM1, FBXO5, SRPK2, CST2, GMPPA, SCN4B, TEDC1, ZNF512, CDCA2, CCNB2, ECT2, EGR3, MAP2K4, NOP2, CTSZ, RRP36, GAS2L3, SLC38A12, CAPN8, CDC25C, ASAH1, GRK6, MDH1B, NRBP1, ADISSP, TK1, CORO1C, TRIM23, PKIB, FIRRM, PLCH1, FHL1, APH1B, MEA1, IL20RA, PBX4, IFT38, TUBA3E, ZEB1, SLC7A6, DYRK2, TIMM17B, DYNC2LI1, ESAM, ABCA9, AQP7, TCF12, SLC7A5, NTF3, YAP1, UPP1, NEFH, MCM7, NPEPPS, ADAM8, SPC25, MCC, C7, RYK, PDZK1, TBC1D7, LAG3, CC2D2A, PARP11, CCNA2, TMEM97, XPO5, MCM6, BTG2, CHAF1A, ABCD1, IDH2, CCNG1, UNC50, SLC44A1, PPRC1, P2RY6, GXYLT2, SRM, KNTC1, ESPL1, SH3D19, RAI2, CTR9, HAUS7, FANCG, FAM120AOS, GMIP, CDC20, CDC25A, CIRBP, HIP1, NPTN, DNMT3B, CNOT7, TENT2, CDKN2D, PTPRT, METTL1, NTS, EFEMP1, DSG3, POLA2, GPR19, C2, AP2M1, OMD, ARRDC1, HES6, PKIG, SLC25A12, C4A, RNASEH2A, THSD7B, POLD2, CHGB, RBM38, NDUFA9, ARHGAP19, TDG, SFRP1, IGSF1, STAT1, TAF1L, THBS4, JMJD1C, PLEKHA3, DNAJC25, DYNLT3, TP63, OIP5, CELSR2, ZBTB41, APOE, COL17A1, TLR3, CCDC126, PUS1, LTA, GPS1, TPD52L2, ZMYND19, THSD4, LPL, HELLS, ZNF24, TOMM40, RDM1, FBXL5, GPAM, SCG2, ZNF423, CLIC6, NEK10, CBLN4, GPD1, FANCI, SH3BP1, SYF2, CYYR1, BCL2L12, STAG2, DICER1, KERA, ERCC6, ACTR1A, CUL5, TMEM138, PDE6B, C1QTNF7, EID1, ILRUN, TPT1, GALT, MTX3, SIX1, PLCXD1, C6, RASSF4, HSPB6, PEBP4, GNPDA2, PNPLA4, FCER1A, ITPR2, GNG11, VIPR2, LMNB2, TSC22D1, CDCA7, CTDSPL, ARHGAP11A, CKMT2, GEM, DYSF, AURKA, RAD17, SPATA6, HROB, SKP2, GZMB, PM20D2, TMEM168, PHF3, PTGER3, REEP4, GINS4, MRPL12, FLAD1, TIMELESS, MYCT1, TONSL, NEK2, TACC3, ADAMTS5, HJURP, SEPTIN3, STAT3, CASD1, SIAH2, ZXDA, BYSL, EIF6, VAMP2, LAT, CKMT1B, TOR1AIP1, PGM5, VCAM1, CDCA3, ZNF181, VAMP4, AGTR1, GASK1B, ZBED2, ARFGAP1, SIN3A, RACGAP1, ZNF385B, PMM2, POC1A, GAD1, ROPN1, DHX29, IRF3, MBOAT1, TP53BP1, CPEB2, ELL3, DNAJC27, CCDC121, SF3B3, SHMT2, PDLIM5, JMJD6, KCNC2, SYPL1, MTA2, EXD2, NAT1, TNNT3, RCC1, YTHDC2, DDX39A, CILP, ASPM, BEND5, LAMA3, CD72, CENPL, RALY, AFF1, SLC16A3, UBA6, LMBRD1, RAB35, CRYZ, HIVEP2, SLC7A3, ANKRD12, TSG101, SCYL1, PLSCR4, IQGAP3, TMEM26, PRC1, LETMD1, FGGY, COL14A1, BCL2, KANK1, PIF1, EBF1, HMGA1, SVEP1, CCM2, RHOJ, IMMP2L, TM2D3, RRAGA, BARD1, NUDT1, CDCA4, TTI1, F2RL2, SBF2, CYP4F22, FGF10, POLE, SORBS2, PGR, CCNG2, PPM1G, CACHD1, CARHSP1, PTPN4, DNA2, RCBTB1, CD59, CLASP2, MGP, PGAM5, SF3A1, SERPINI1, RHBDD3, ROPN1B, CBX2, EIF3B, DDA1, CHTF18, GNAS, NOSTRIN, KIF2C, NDC80, VASP, NT5DC2, MTUS1, MORC2, MYOF, TMEM67, PDGFD, KCNMB1, E2F2, CPD, WDR47, SOX17, HECTD2, CAV2, LILRB3, N4BP2L1, KIF20A, GJA1, GABPA, STEAP4, CBX7, ITM2B, LSM2, MCM8, ANAPC13, SRPX, GDF9, LRRC45, KLHL5, OSGEPL1, PPP6R1, CDKL3, TIMP4, PKMYT1, GPRIN1, ACTG2, SCAMP1, NCOA3, SERP2, BTRC, POLQ, TMEM132A, STK38, HIGD1A, COX7A1, ZCCHC24, ACMSD, KCTD3, NAP1L5, AQP1, NRM, ATAD3A, UBTD2, TEKT3, RPP25, NPY5R, DLGAP5, ADCY1, FPR3, PREPL, ZNF787, HK3, SLC4A7, OCIAD1, MMP28, OTUB1, GLB1L, CA4, ECM2, GOLM2, EEF1A1, PELI2, ZDHHC12, CD7, RSBN1L, ANO6, PCMTD2, GTF2H4, SOX10, CHFR, ASCL2, P4HB, PRUNE2, IRS1, DYNC1I2, SLC25A1, EGFLAM, TRIM13, PBK, MYLK, TNFRSF4, PARVA, TMBIM4, EXO1, FAM174A, SCUBE1, CAPZB, LRP8, RRBP1, INPP1, LTBP3, CENPE, NCAPG, GAPDH, AP1AR, KIAA0825, RBP4, FAM149A, MACF1, RBMS3, DCAF16, CPE, MFAP4, CAV1, CTDSP2, PCSK1, GDF10, ARNT2, RGS5, YIF1B, ANG, GMPR2, KCTD18, SEC22C, ESYT1, PSD3, CTLA4, FOS, ABCD3, KRT5, CHAF1B, CGNL1, CENPN, UNC119B, QDPR, BIRC5, SLC26A6, C4B, YDJC, ASF1B, TBC1D14, PNRC2, IFT81, VPS37B, BATF2, NCKAP5, C1QA, P2RY12, S1PR1, ATAD5, KARS1, ST8SIA6, EMCN, NCAPH2, ZNF296, FCGBP, FHOD1, RCC2, PLA2G7, YARS1, ADRA2A, PLK1, CDCA5, EPC1, TRPV2, AHNAK, DIRAS3, AIM2, CCDC80, PUSL1, MAOA, PID1, SGCD, DEPTOR, TBC1D19, RENBP, LDB2, RHBDF2, PLIN4, OGFR, SYBU, CH25H, DTWD1, KLHL9, STIL, HMOX1, GTSE1, MRPS14, RABL3, PPP4R4, AK5, PRKX, PCDH18, CCNE1, PHGR1, MCEE, MOAP1, KIF13B, SMAD5, UBL4A, CENPO, SSRP1, APPL2, PFKP, PSAP, CENPM, PINK1, LRIG1, TRAM1L1, MAPT, RPS6KB2, ABAT, IP6K2, MFAP3, SLC39A6, CWF19L2, MVK, SHROOM3, GTPBP4, ANLN, CASQ2, TOM1L2, FBLN7, SREK1IP1, MYH11, ASB13, EIF4EBP1, PIGB, DSG2, IRS2, STMN1, RGS22, ZFAND6, RTN1, ENPP4, FBXL3, TMEM208, VPS4B, ITPR3, FRA10AC1, ESR1, CXCL14, CNRIP1, PVR, FLVCR2, NOP16, PRR11, LCMT2, DBNDD1, PPP1R12B, BOC, PLA2R1, KCNQ3, CRTAP, ZXDB, ANKRA2, CENPA, PIGU, PALS1, FBLN5, FRZB, SLC2A6, HACL1, NUDT2, SEPTIN10, CRYAB, NBEA, PFDN6, TTK, BAZ1A, SMOC2, SP140, TMEM51, CFAP68, FZD8, HTR2B, IER5L, TKT, EGFL6, PSMB3, SH3BGRL, FBXL17, SOX7, DST, ENTREP1, TRIM4, BOLA2, LYPD6, BTF3, RABEP1, TROAP, BOLA2B, TM4SF18, NAGK, BCAP31, TOP2A, IL17RD, INTS12, MIB1, FBXO31, DTX2, SLC24A2, NARF, CIDEA, MRPS18A, IKZF5, RFWD3, ENO1, TTYH3, MMP9, ECRG4, NUP62, RAD54L, NAP1L3, TRIM8, GLRB, PLAT, CEP68, TMC6, PTGR1, LILRA5, METTL18, HMMR, KCNIP1, DYNC2I2, AKAP12, HMGB2, CCL8, CKAP2L, FEN1, UNC13D, CGRRF1, MCM4, MAN2B1, TAP1, GIN1, GINS2, ADH1A, AURKB, BMS1, ADCK5, IL6ST, STXBP3, ATP1B3, ZFHX4, NOP56, DSCC1, FHL2, TOP6BL, AARS1, RGN, DTL, FHL5, DOCK1, UBL3, RPN2, SASH3, VARS1, SLC25A19, EIF2S2, SPARCL1, PLEKHO1, RPL17, PDXP, SHE, GNG12, SLC38A7, IQCK, GLDN, TNMD, EIF1B, ELP2, SAMD5, CX3CR1, FOXM1, TMEM167B, FAM241A, PROS1, RORC, ZNF683, FERMT3, FASTKD4, CARD10, RPP21, NTN4, WDR62, STIP1, TMEM106A, MTREX, EPAS1, KCNE4, MXD3, MSL3, IGF1, FNIP1, KBTBD4, ARMCX1, PLAC9, DNAJC24, ZNF236, MYO9B, IGFLR1, APOC1, SIK3, IDO1, HAUS1, RECQL4, G6PD, PRTFDC1, NT5DC1, TRARG1, NSA2, BHLHE40, STX8, COMTD1, SORCS2, NCAPD2, CSK, PDCL3, CARD9, RLN1, CIAO2B, SPATA4, BMPR2, SMAD4, CLUL1, AKT1, HNMT, CST3, MRAP, SNX1, DAZAP1, SVIL, ATP1A4, SLC1A3, SPAG5, CMTM6, LAPTM5, ALG3, LANCL1, RBP7, HTRA4, CORO1B, GSN, PODXL, RASA1, ECE2, GBP5, ARMCX5, KIFC1, GLCE, TPX2, GNLY, CYTL1, ASNS, ELN, DNAJB11, CDC45, POT1, COG4, CDC25B, ZBTB38, SLC25A24, RUNX1T1, TBCK, FBXO8, WDR35, BUB1, CDC6, POLD1, PIK3C2A, IGBP1, TGFBR3, RBM43, PYCR1, HAUS8, SCUBE2, ITPRID2, SDS, EIF4E3, MYO19, DKC1

Column: 41467_2025_57419_MOESM4_ESM.xlsx-Core_gene_sets-LumB_core_set
Genes (521): ELAPOR2, MED7, LCMT2, AFF4, TSPAN13, GLCE, ZFX, C11orf58, GPHRA, ZNHIT3, BTF3, LYPD6B, ZNF24, CYB5A, ZNF92, ZNF181, CGRRF1, BCL2, C2orf15, SCN1B, DHX29, PCMTD2, CPXM1, IFT81, MEAF6, PCSK1, PDE6B, VASP, NELL2, NRIP1, DYRK2, PLCG1, STAG2, PTK7, LTN1, NOD1, NRBP1, FOXA1, DCLK1, FBXW11, MDP1, CIAO2A, ITGA5, ZNF552, RNF103, ARHGAP10, SIAH2, DBR1, DYSF, AP1AR, RCBTB1, CAPZB, VARS1, SLC39A9, ACADSB, EDN1, CCDC91, ACTR1A, ARRDC1, CTC1, NAGK, MFAP1, TMEM140, NXN, ITPRID2, CRYZL1, C1QTNF1, BBS10, SLC25A40, FBXO3, ITPRIP, CSNK1A1, PCNP, SLC49A4, VAC14, TCEA1, IL21R, XBP1, TRNT1, ZNF174, NCKAP1, BTN3A1, UNC13D, CRIM1, AUH, NUP35, METTL5, TMEM14A, SKIC8, SHOC2, NEDD1, ELOVL5, ZDHHC13, NNT, CCDC126, ESD, SUSD2, HHEX, GET1, SYT13, AGR3, WARS1, UNC50, SESTD1, CDR2L, ZNF664, BBS1, NFIB, CPEB2, PIGT, RBM11, STRN3, ZBTB41, CDH3, PLEKHG2, IGBP1, CD7, ITGB3BP, POT1, RAB28, HPRT1, CCM2, HSPA4L, SLC39A6, PPM1A, KLHL5, FAM174A, TMBIM4, GLIPR2, RPF1, NCOR1, PLEKHM2, CMTM6, WDR47, GOLM2, EYA1, MSL3, KCNC2, PDHB, BHLHE40, MGST2, OCIAD1, FBXL17, STAT2, AFF3, ST3GAL2, PLEKHF1, CTNNB1, PRKX, ZNF236, WDR35, GDAP1, MED15, SRM, NAA20, GIN1, CX3CR1, HNRNPK, VAMP4, TADA1, PAIP2, CD46, CCNDBP1, RLN2, TFAP2B, NSF, CC2D2A, C15orf61, CRBN, PDCD10, STAU2, PDZK1, IDH2, GFM2, AGTR1, SNX4, ZNRF3, ERI2, MBTPS2, CHFR, PIK3C2A, THSD4, BTBD1, GNG10, MFAP3, BROX, ARV1, CHST3, IDH3G, NFU1, COMMD10, SH3RF3, PLEKHO1, WDR86, PLCB4, IL18BP, MCEE, ABL1, ZFAND6, TMCO1, ATAD1, FNIP1, PKIB, RTBDN, MOAP1, PHGR1, IFNAR2, LPGAT1, PLAT, NMT2, GJA1, TCF4, ATP1A4, ELP2, SREK1IP1, RASSF4, CEP120, UBE2D3, CLPX, MRPS14, TMEM132A, MOCS2, UBE2W, SGSM3, MRPL24, CCDC102A, ACTR8, DTX2, SERPINI1, NAT1, MAN2B1, TENT2, PPARD, WWC3, FBXL5, ABCF1, HLX, LMAN1, GLG1, NUP93, LETMD1, FERMT3, NCOA2, USP7, DNAJC24, GDPD5, ANAPC13, EHD1, PRRC2A, KCTD3, MTHFS, TTC8, ZNF226, TAF9, PLVAP, RLIG1, ETNK1, GPHRB, MVD, METTL18, GLRB, TSG101, UBE2K, IL6ST, EXOC1, MRTFB, SLC25A24, MYO1G, NDUFS4, PREPL, VPS29, CNOT7, FBXO21, PHOSPHO2, ST7, IRS2, COX6C, NECAP1, ZDHHC14, FAM241A, SLC30A1, LONRF2, ENPP4, LANCL1, YTHDC2, CLASP2, AFAP1, CBX2, UPP1, ACTN1, ZNF512, SUCLA2, TNFRSF4, ESR1, TMEM209, IFT38, MRTFA, FNBP1, SCAMP1, CHMP4C, ERLEC1, KCNE4, GRIN2C, ASCL2, CHMP5, RRM2B, PHAX, CAPRIN1, ZNF429, CD72, OSGEPL1, TNFRSF6B, CHGB, FGF10, FAM185A, NPEPPS, LAT, SERINC1, KCTD18, DYNC2LI1, DNAJC12, RASA1, SHMT2, ALG1, MARCHF3, PDHX, PML, MIB1, JKAMP, SLC30A9, PLXNA1, BMPR1B, REL, FSIP1, RCN3, CSTPP1, PTPRA, MGAT1, DYNLT3, MAP2K3, SERTAD3, LYSMD4, SYBU, MBLAC2, SEC22C, PPP2CA, TRPS1, PEX2, THNSL1, MYC, FLNA, ZSWIM4, FGFR4, NTRK2, GNPDA2, SNX8, SUB1, IPPK, RABL3, EPG5, SERF1B, RRBP1, TBC1D9, STRBP, EIF1B, STAM2, PIK3CD, EGFL6, RCOR3, EML4, PHETA1, CCDC74B, HAUS1, OMA1, FANCL, SPSB1, UBA3, PCSK7, RSBN1L, DBN1, SLC2A6, TBC1D19, AZI2, PIGH, TMEM128, PPP4R4, PIGB, EFCAB7, CCNH, CTR9, NEK6, GMPR2, ZNF571, ANKRA2, NME7, SMAD4, TATDN3, HIGD1A, MTREX, CNN2, LTAP1, IGF2R, RGS22, ASAH1, CHPT1, IER3IP1, ARL1, PLEKHA3, ACVRL1, TMX3, MAP3K6, AKT1, ANXA9, APIP, SKI, ZNF296, PLEKHN1, QDPR, G6PD, RAB18, PRICKLE1, ASB13, RBBP8, RPAIN, FASTKD3, SMAD5, VPS37B, IKZF5, ADIPOR2, RHOT1, H2AC6, TBCA, VCAM1, ZXDB, FAM120AOS, RPS6KA4, TLCD4, MTNAP1, SUSD3, PNRC2, EMILIN1, TRPV2, ABCD3, RERG, CHPF, RASA3, APH1B, MBOAT1, ENO1, COX7C, PIGP, MAP2K4, RRAS, GKAP1, INF2, MIPOL1, COX17, TSHZ2, SLC15A2, CCNE1, TRAM1L1, ZFR, TRIM23, PLOD1, ABCC10, DCTN6, MORN2, TTYH3, TMEM67, VPS4B, NT5DC2, RNF14, DAB2, MARCHF6, ZXDA, RBBP7, HAT1, PLEKHF2, IGF2BP2, TM2D1, PRMT3, SMTN, HECTD2, CELSR2, TMF1, LMO4, SEC24B, IER5L, AKNA, IRS1, UEVLD, RAD17, RABGGTB, KBTBD4, TMEM167B, MAGI2, CDKL3, CCDC121, LMBRD1, TMEM17, MYO9B, COPS4, ZNF655, MAP4K3, UBA5, CTSZ, IL4R, ITPR2, GASK1B, STXBP3, FHOD1, ATP5PD, CHMP4B, SERPINB1, SLC5A6, UNC119B, ATAD3A, LIMS2, WDSUB1, MINPP1, ARID2

Column: 41467_2025_57419_MOESM5_ESM.xlsx-GSEA_cluster1-Genes
Genes (13): TNFRSF4, UPP1, MYO9B, VCAM1, UNC13D, RPS6KA4, SLC2A6, RASSF4, CTSZ, IL21R, FERMT3, LAT, MGAT1

Column: 41467_2025_57419_MOESM5_ESM.xlsx-TFBS_jaspar_all-TF
Genes (38): TBP, NR2F1, YY1, NFKB1, SP1, MAX, HINFP, STAT1, NFIL3, TFAP2A, FOXF2, ELK1, HNF4A, NFYA, MEF2A, NFIC, NHLH1, ELK4, CEBPA, HNF1B, USF1, MZF1, NR4A2, TEAD1, RREB1, FOXA1, RORA, HLF, RUNX1, IRF1, FOXD1, PBX1, NFE2L2, ETS1, TBXT, GABPA, ZEB1, ELF5

Column: 41467_2025_57419_MOESM5_ESM.xlsx-TFBS_transfak_all-TF
Genes (495): SP1, XBP1, IRF7, ESR1, BSX, RORA, MYB, EGR3, ONECUT1, KLF3, SPDEF, E2F2, SOX5, TEAD2, DMRTA1, ING4, FOSL1, IRF1, PLAGL1, PEBP1, ZFX, INSM1, DBP, EOMES, GTF3A, MNX1, ATM, VSX2, LHX2, SIX1, EN2, KLF7, PRRX1, IKZF1, LHX4, HOXA10, AHR, REST, ZBTB4, ZIC1, VDR, USF2, HSF2, ATF4, HOXA3, RARG, KLF1, POU4F3, RARB, HBP1, HOMEZ, SPTBN1, FOXI1, NFATC3, DBX2, IRF3, AIRE, ZNF333, TGIF1, RFX3, ARHGEF7, BARHL1, GLIS3, SMAD2, DLX2, MEIS3, ZNF354C, BRF1, NKX2-1, POU2F3, ARID3A, HES1, STAT4, ZNF217, SOX14, SMAD3, HOXC8, SOX1, SPI1, CDX1, CUX1, FOXP1, DEAF1, POU3F4, NR5A2, SP3, NFYA, PDX1, HOXB9, TAL1, SIX4, SOX12, SIX3, ERF, NFE2, CTCF, SOX15, CEBPZ, NR2C2, PBX1, HMGA1, ISL1, MZF1, ATF5, ZNF263, SOX18, BARX2, MECP2, IRF2, GATA4, TNFRSF25, HOXB7, SNAI2, ELSPBP1, BACH2, BCL6B, KLF12, NRF1, RFX4, HLF, YY2, ISL2, USP7, RELA, HOXA2, ESRRB, IRX4, ETV7, BBX, STAT3, NKX2-2, JUNB, RUNX2, SOX11, SF1, HOXA7, ELF4, PKNOX1, SRY, PAX2, NKX3-1, ZSCAN4, ESX1, MEF2D, GATA3, STAT6, ISX, IRF9, ZSCAN10, TBX5, NFE2L2, SREBF2, FOXC1, SMAD1, FOXK1, TBP, PAX8, NOBOX, E2F1, ESRRA, NFIX, STAT1, EHF, GLI3, FEV, FOXJ2, FOXQ1, EBF1, ATF2, STAT5A, ATF1, HMX3, GABPA, FOXD3, MTERF1, BCL6, EGR4, GC, SPIC, GLIS2, HOXA13, FOXO4, GBX1, GUCY2D, HMGA2, NR4A2, SOX4, HOXA6, E4F1, TCF12, NFATC2, FOXA1, PRDM1, TCF7L2, NR2F6, ONECUT2, FLI1, GBX2, PAX6, SOX2, SP2, PITX3, PROP1, NFAT5, MYF6, EPAS1, ZIC2, SOX10, ZBTB7B, ZBTB14, PAX4, HIC1, ZIC3, SIX6, UNCX, KLF15, PAX3, SREBF1, MYC, ETV5, CTF1, HOXC5, SMAD4, CDX2, MAFB, GFI1B, HOXA5, TGIF2, BARHL2, HINFP, EMX2, HOXB5, POU6F1, LEF1, NR0B1, DR1, MECOM, EVX2, ARID5A, DLX1, BHLHE41, IRX5, TFCP2L1, ARNT, PAX5, MEF2A, E2F6, CCDC6, SOX17, PHOX2B, CREM, LHX5, BPTF, HOXC12, SPZ1, IK, FOXJ1, POU1F1, HMX1, LBX2, PHOX2A, DMRT3, SOX21, CEBPE, LHX8, REPIN1, VAX1, PTEN, FOXF1, SOAT1, GMEB1, HOXB13, PAX7, PPARA, NFIL3, MYBL1, FOXM1, TWIST1, NEUROD1, HOXA11, HOXC11, ELF1, SOX30, JDP2, HOXD8, ASCL2, EGR1, ETV1, POLR3A, RUNX3, IRF6, BHLHE40, ATF3, PLXNA2, HOXA9, MSX2, ZNF384, KLF13, FOXA2, MTF1, GSC, CEBPG, TRIM63, FOXL2, FOXN1, GATA5, SOX8, ETV3, OSR1, ARX, HMBOX1, CEBPA, BARX1, HLX, HOXC13, EVX1, HOXB3, NFATC1, MSX1, FOXO3, ETV2, TCF3, GATA2, POU3F3, MAF, SRF, DMRT2, FGF9, BDP1, ZNF219, NANOG, TLX2, GSX2, TP73, MEIS2, NR6A1, PITX1, HOXD12, NR2F1, WT1, MEIS1, IRF4, TP53, AR, EN1, HOXA4, SNAI1, E2F4, TEF, ERG, KLF4, RREB1, LMX1A, FOXP3, HOXC6, ALX4, MLXIPL, ZNF350, PKNOX2, JUN, LHX3, HDX, NR2F2, ETV4, TTF1, PLAG1, HOXB4, MAZ, RUNX1, CRX, SP100, NFE2L1, HNF1B, SOX9, MEF2C, DBX1, FOXJ3, IRF5, HOXD10, SP4, GTF2IRD1, ZBTB12, GTF2B, IRX2, CDC5L, ATF6, RXRA, RFX7, POU3F2, ESR2, KLF6, GCM1, DLX5, YY1, RFX1, MITF, LHX9, FOXD1, CEBPB, ZBED6, DLX3, TCF7, DLX4, SIX2, SOX7, PITX2, HNF4A, ELF5, TCF4, VAX2, IRX6, HNF1A, HOXB8, LMX1B, E2F3, SATB1, POU2AF1, TRIM28, FOXL1, OTP, ELF2, RAX, DMRT1, FOXA3, ZEB1, NHLH2, RBPJ, SOX13, MAFK, ETS1, SPIB, HOXB6, FOXO1, JUND, CREB1, OTX1, ELK1, NR1H4, IRX3, HIF1A, IRF8, HOXD11, HOXC4, SHOX2, NFYC, MYCN, GLI2, POU2F1, GATA6, NFATC4, OTX2, SIRT6, NF1, HOXA1, CNOT3, HOXD3, DDIT3, OSR2, FOXF2, IL6, LTF, MAX, HOXD9, MYOD1, GLI1, ETS2, GFI1, PATZ1, ZBTB7C, PPARG, STAT5B, EGR2, HOXD1, POU5F1, ARID5B, ALX3, NR4A1, ZBTB3, HOXC10, NR1I2, ZBTB6, HOXD13, RARA, MAFA, TFEB, BACH1, YBX1, GATA1, HSF1, HOXC9, VSX1, ESRRG, KLF11, CEBPD, ZNF143

Column: 41467_2025_57419_MOESM5_ESM.xlsx-TFBS_transfak_cluster1-TF
Genes (467): RXRA, E2F3, MYB, REPIN1, EMX2, CREM, HLF, TCF7L2, HOXA7, TCF3, BSX, BACH1, SPIB, FOXD1, ALX4, PRDM1, NFYA, ARID3A, DLX5, FOXF2, IKZF1, PHOX2A, TBX5, CDX1, RARA, SOX7, ELF1, POU1F1, VSX1, IK, FOXL1, PAX4, TFEB, GBX2, TLX2, HNF4A, MSX2, STAT3, PTEN, ZSCAN4, CEBPG, JDP2, HNF1B, PLXNA2, FOXJ1, CEBPZ, GLI3, ETS1, HSF1, LMX1B, GLIS2, JUN, GUCY2D, PHOX2B, GBX1, SIRT6, E4F1, HOXB7, LHX9, CDX2, PBX1, RUNX2, GFI1, HOXD9, SPDEF, GTF2B, RREB1, ATF3, NFATC2, TRIM63, JUND, HLX, HOXB8, ERF, NFAT5, IRF6, MYCN, NFIL3, FOXD3, FOXL2, BACH2, SOX12, IRF8, GATA4, NF1, TAL1, OTX1, NR5A2, AHR, GATA6, PAX5, MECOM, NR4A2, ARX, IRX6, HOXA3, BARHL2, E2F2, TEAD2, IRX5, NFE2L2, RUNX3, ING4, ETS2, SIX4, STAT5B, NFE2, ZBTB3, POU6F1, FOXA2, E2F1, PKNOX1, ELSPBP1, LEF1, MEIS2, SOX2, NR2F1, ELF2, PRRX1, HES1, NANOG, EN2, SOX10, BARHL1, EHF, SOX11, MECP2, FOXO3, ZNF384, HOXA2, TCF4, EOMES, OTP, KLF12, GTF2IRD1, VDR, LMX1A, STAT4, POU4F3, GLIS3, NHLH2, MITF, ONECUT2, MNX1, IRF5, HINFP, ARHGEF7, GATA2, DMRTA1, ZBTB4, NR1H4, ETV4, ZNF333, ISX, ZBED6, TWIST1, SREBF2, ERG, OSR1, SOX21, TTF1, ATF2, IRF1, ARID5B, ZBTB7B, NFIX, SMAD2, BPTF, SOX18, MEIS3, SPIC, POLR3A, PDX1, BCL6B, SOX1, FOXK1, ZEB1, PROP1, MTF1, ELF5, SP3, HMBOX1, PAX2, KLF15, BARX2, CTCF, DBX2, HIC1, PAX7, ARNT, SOX15, HIF1A, FOXJ2, SP2, NR4A1, RUNX1, SP4, MYC, DLX3, SNAI1, EN1, POU3F2, EGR4, XBP1, GABPA, HOXC9, ZIC2, SOX4, RFX4, IRX2, LHX5, RARB, ETV7, FOXF1, ESX1, KLF1, TCF12, LHX2, ZFX, CEBPD, BARX1, INSM1, ZBTB14, KLF4, OTX2, HOXB4, SNAI2, SMAD1, OSR2, ZIC3, MZF1, IRF4, SOX5, ESRRB, DR1, HOXC8, EGR3, FGF9, EGR1, SIX6, GATA3, RAX, GCM1, PLAGL1, ZNF263, KLF13, SPI1, HOXD3, BHLHE40, GATA1, RFX3, CNOT3, ATF1, ONECUT1, ESRRG, E2F6, MYOD1, SPZ1, NR0B1, POU5F1, SOX9, TNFRSF25, HOXD8, FOXC1, POU3F4, BDP1, FEV, POU2F1, HOXB9, PITX3, ZIC1, FOXA3, NFATC3, ATF5, HOXC6, ZNF217, STAT6, FOXP3, NOBOX, RFX7, PAX8, CCDC6, FOXJ3, CEBPB, NKX2-1, RELA, ZBTB7C, MAFA, YY2, SATB1, HOXA1, LHX4, KLF11, MEIS1, MAZ, ETV3, LBX2, ALX3, ZBTB6, HBP1, RFX1, HOXC4, FOXN1, SOX17, IRX3, NFE2L1, GMEB1, EBF1, FOXA1, ESR2, VAX1, SMAD4, SRY, FLI1, PEBP1, EGR2, SOX30, HOXB13, CRX, UNCX, AIRE, CUX1, NFATC1, HOXA6, HOXB5, HOXA9, VSX2, IRF3, DLX1, ZSCAN10, CEBPE, HMX1, DBP, HOXC5, KLF7, HOXA5, HOXD1, MEF2D, MSX1, PPARG, USF2, SPTBN1, FOXI1, HOXD13, ZNF143, TEF, PPARA, MAF, GSC, MYBL1, CEBPA, MYF6, ZBTB12, BRF1, MEF2C, PITX1, POU2AF1, RARG, CREB1, GTF3A, NEUROD1, STAT1, PATZ1, GATA5, ATF4, PAX6, GFI1B, IRF7, IRF2, BBX, MAFB, NFATC4, POU3F3, HSF2, WT1, RBPJ, FOXO4, FOSL1, NR2C2, HMGA1, DDIT3, SOX14, YBX1, NRF1, STAT5A, ETV5, ETV2, PKNOX2, ATM, RORA, DBX1, LTF, LHX3, HOXB6, TGIF2, ZNF354C, GLI1, HOXD10, NFYC, ARID5A, GC, FOXQ1, SOX8, KLF3, TP73, YY1, BCL6, SMAD3, EVX1, TGIF1, HNF1A, NR2F6, BHLHE41, ISL2, SHOX2, TBP, PLAG1, TRIM28, TCF7, ASCL2, AR, ATF6, SREBF1, DLX4, IRX4, GLI2, SRF, NKX3-1, HDX, DLX2, FOXM1, ELF4, HOXA4, SOAT1, NR1I2, NR2F2, JUNB, KLF6, PAX3, MLXIPL, MEF2A, HOXA10, MAFK, SIX1, HOXB3, HOXA13, SOX13, FOXO1, PITX2, MAX, NKX2-2, VAX2, ZNF219, ISL1, ETV1, GSX2, ESRRA, SF1, E2F4, ELK1, EPAS1, TFCP2L1, USP7, TP53, SP1, NR6A1, SP100
